Gene lists read by software from the paper's tables and supplementary files (Rummagene). Names were converted to human gene symbols, whatever the organism studied; row order is not kept.

Genes (8): ERBB2, KRAS, NFE2L2, MET, TP53, PIK3CA, EGFR, BRAF
Column: 41598_2022_17848_MOESM1_ESM.xlsx-Supplementary_Table_1-Supplementary_Table_1_The_targeted_panel_regions_of_NOIR-SS_panel
Caption: was used as the starting material for the NOIR-SS assay. The amplicon panel (Table **S1**)  Supplementary Information

Paper: PMC9360008
